Paper: PMC11682209
Gene lists read by software from the paper's tables and supplementary files (Rummagene). Names were converted to human gene symbols, whatever the organism studied; row order is not kept.

Column: 41598_2024_82849_MOESM1_ESM.xlsx-Sheet1-467-oxidative-stress-related-genes
Genes (444): HBM DUOX2 MAPK1 HSP90AB1 NOXO1 BCL2 BNIP3 PCNA PLEKHA1 TFAP2A ADA SELENOS HDAC2 HK2 CRYAB PAWR ATP2B4 TRAF2 MT-ND2 VDAC1 NFE2L2 CD47 MAOB CCL19 STK24 COX6C KDM6B SPR PPARGC1B GPX3 PCGF2 TXNRD2 EGLN1 PYCR1 BCO2 GCHFR MAPT APOE ZC3H12A HBE1 NDUFA13 MMP9 TRPA1 FER SIRT2 RHOB ABL1 PIKFYVE NOS3 HYAL1 G6PD DPEP1 FXN SIRPA STK25 RNF41 HNRNPD PTK2B PDGFRB RAB27A COA8 DUOXA2 BRCA1 TRA2B LRRK2 CPS1 CYB5R3 MB AGT TSPO NOX5 DYNLL1 PRCP INAVA NOS1AP ZNF580 DUOX1 GRIN1 LDHA CYP1A1 KCNA5 ATP7A COX4I1 NQO1 CYBB FPR2 MTARC1 TGFBR2 IMPACT UCP2 NOX3 PDGFRA HBD RNF112 LPO SOD1 INS NOXA1 COX4I2 CASP3 PDE8A UCP1 GRB2 GSTP1 DCXR PRDX3 HMOX1 UCP3 RACK1 GNAI2 RELA HBA2 ALOX5 TXN SESN3 CCN2 CAT GLS2 CRP PDK3 SH3PXD2A ADGRB1 CLEC7A HIF1A AATF EGFR MTARC2 COX15 CYB5B XDH CFLAR TLR4 ABCD2 PPARGC1A EZH2 HVCN1 MAPK7 BIRC2 SESN2 ICAM1 BAD PDK2 ERCC6L2 MMP2 HGF SPHK1 ITGAM SLC30A10 PAX2 ASS1 STK26 GNAI3 COL1A1 HBG2 PRDX6 CYBA DUOXA1 EIF6 SMAD3 PPP1R15B SPHK2 MTR OTOGL IFI6 IL18RAP COX10 KLF4 ANKZF1 TAFA4 FGGY PTX3 RAC1 AXL MET COX7B COX7C SLC8A1 PAGE4 SFTPD TP53 DDIT4 STK17A IL19 PRDX4 COX7A2L NRROS ATG5 PINK1 PRKN PID1 RGN RAC2 FYN EEF2 IL6 LEP PLK3 ERCC6 PMAIP1 ROCK2 TPM1 CCN1 DNM2 NUDT5 DUSP1 MT3 FBLN5 TNFAIP3 APEX1 CCN6 SETX F2 MMP3 AGAP3 NDUFS3 GCH1 NET1 RIPK3 PREX1 TIGAR SYK MAPK9 EDN1 PDGFD HYAL2 FOXM1 PKD2 HDAC6 ADAM9 NDUFS4 MT-CO1 COX6B1 MT-CO2 RIPK1 PARL SIRT5 RPS3 CYCS PJVK MPV17 IMMP2L GADD45A KLF2 AKR1C3 PGD MPO CBX8 CDK2 THBS1 P2RX4 OTOG SIGMAR1 CD34 PPIF DDAH2 MT-ND6 CX3CR1 MT-ND5 COQ7 MAPK3 AGTR2 RPIA TGFB1 SNCA FOS PLIN5 PRDX1 SLC18A2 NQO2 SLC25A33 GLRX2 SOD3 TKT PPARA SESN1 SH3PXD2B ZNF205 ACOX1 XYLB CYB5R4 NUDT15 MAPK13 AKT1 CTNS PRKCD TYROBP HSP90AA1 RBKS TRPM2 HBG1 INSR SRC MAPK8 CCNA2 HBA1 F2RL1 CCS STAR PRKAA1 HBQ1 RORA PDCD10 TALDO1 CAPN2 S100A7 NOS2 FOXO1 CAMKK2 TRAP1 APOA4 BMP7 VAV1 PDGFB SLC5A3 NCF2 TREX1 SMPD3 PRG3 AGXT2 ANXA1 GNAO1 GBF1 ROMO1 TMEM106A CAV1 ARG1 APOD RFK NNT ATP5IF1 FANCC ADPRS TLR6 HDAC4 PON3 WDR35 GPX1 IFNG AGTR1 ACOD1 CD177 CYP1A2 MTOR JUN GLA COX5B IL10 CCR7 TICAM1 DHFR PXN DHDH ECT2 ALOX12 ZNF277 TPO CYP1B1 ARF4 PTPRK COX5A RPEL1 NME8 AQP1 ARG2 TXNIP JAK2 TLR2 PPP2CB ITGB2 TUSC2 SIRT1 MAP1LC3A PTGIS MMP8 GPR37 RPE PRDX2 KHSRP DDAH1 GPR37L1 APTX CD36 HSF1 CRK HBZ DRD5 BTK SDC1 COX6A2 UBE3A CRYGD CYP2E1 COXFA4 MPV17L SOD2 PLA2R1 AFG1L MYB NOS1 TNF PTGS2 FOSL1 BECN1 SIRT3 COX6A1 EPX ABCD1 PRDX5 NDUFS1 NCF1 NOX1 IL1B OSER1 PARK7 ENDOG TRPC6 MAPK14 NOX4 BAK1 SCGB1A1 FABP1 PPP5C NCF4 CLU MT-CO3 CHUK FKBP1B PTPRN PDK4 HBB ETS1 ACE2 CDKN1A ERN1 NR4A3 GUCY1B1 CLCN3 KCNC2 PXDN HP COX8A MAP3K5 PXDNL BST1

Column: 41598_2024_82849_MOESM2_ESM.xlsx-Sheet1-Module-genes
Genes (148): SOCS2 EPCIP MAFF CDKN1A TAF1D SERTAD1 ATP2A2 NFIL3 DUSP2 CSRNP1 NCOA7 APOLD1 ERRFI1 CSTA FOS PPP1R1B PELI2 HBEGF UGT8 IFNGR1 MYADM KLF4 TSC22D2 POTEF IER5 MPZL3 BFSP1 HMGN2 MAB21L2 SERPINB1 MIDN PMAIP1 MYC ZNF516 DNAJB1 JUND SELE PPP1R15A MCL1 ZNF33B IL6 ZC3HAV1 PHLDA2 TRIB1 ZSWIM4 UGT3A1 PIM3 CHSY1 PLAUR EZR B3GNT5 DAPL1 EIF5A IDS NR4A2 RPL22L1 CYB5D1 ZNF396 PER2 TMEM177 PIM1 ATF3 SGMS2 RNF170 KDM6B IFRD1 SH3GL3 EEIG2 ADAMTS4 ITPKC UGCG HIPK3 ZNF185 PPP1R15B INSIG1 LDLR DUSP5 ZFP42 SIK1 FEM1C KCTD11 NR4A1 FOSB SRF EIF5 FOSL1 RNF149 EIF4A3 NPR1 CCNL1 ELL2 LRP3 LMNA SLC2A3 CASP9 NAMPT FOXF2 LUZP2 RIGI SLC25A25 EGR2 ZNF460 DUSP1 SERPINE1 ARL5B YWHAZ CLCNKA KLF6 NFKBIZ PIGA TIPARP PDE4DIP RRP12 AREG ZFP36 CSNK1A1L HIC2 JUNB ATP2B1 MAP3K8 TCF7 TMEM171 ANXA1 ICAM4 SOCS3 PAG1 LRRC70 DCUN1D3 WEE1 RNF182 MEN1 RHOB TMEM116 JOSD1 TXN KLHL15 FOXI1 THBD HNF1B EMP1 MED13L EGR3 MCOLN3 LONRF1 TAGLN2 GJB2 BHLHE40 LRRC37B

Column: 41598_2024_82849_MOESM4_ESM.xlsx-Sheet1-Symbol
Genes (23): POLR1B ROM1 MTA2 LONRF2 BFSP1 CHD4 LONRF1 TAF1D CBX3 BRCA1 RRN3 PPL CAVIN1 MTA3 MBD3 TBP TAF1A TAF1C MTA1 POLR1A TAF1B CHD3 ISCU

Column: 41598_2024_82849_MOESM5_ESM.xlsx-Sheet1-RBP
Genes (174): CPSF7 CPSF6 GEMIN5 RBM22 ATXN2 METTL1 EIF3D PRPF8 XRN2 G3BP1 TRA2B TRA2A RBPMS SF3A3 RBM15B YTHDC1 MBNL2 HNRNPU WDR33 BCCIP SBDS RBM47 SRSF2 METTL3 FXR1 SLBP EIF4E SND1 MTDH TNRC6A SRSF1 ILF2 ELAVL3 FXR2 NUMA1 U2AF1 CHTOP EIF3A DDX6 HNRNPM TIA1 LIN28A ILF3 COIL MOV10 NONO CSTF2 CELF2 TARBP2 RBFOX1 EXOSC10 PRKDC FMR1 EIF4A1 YWHAG HNRNPA2B1 RANGAP1 DAP3 HNRNPC CAPRIN1 FTO YTHDC2 SRRM4 HNRNPD RBM15 HNRNPH1 RBM10 NOP56 VIM PCBP2 MSI2 RBFOX2 LARP7 GTF2F1 PTBP1 ELAVL1 CPSF3 EIF4A3 CDK1 IGF2BP2 IGF2BP1 DDX21 SMNDC1 ZCCHC4 SSB TARDBP FIP1L1 AUH PUS10 MSI1 NUDT21 SRSF9 DDX54 FAM120A G3BP2 APOBEC3G IGF2BP3 YBX1 MBNL1 DICER1 DGCR8 LARP4B NOP58 NPM1 FBL SRSF3 WTAP PUS7 TAF15 NUDT16L1 SRSF5 METTL14 SCAF4 FKBP4 HNRNPA1 FUS ALYREF HEXIM1 WDR4 RBMX SMN1 ALKBH1 SFPQ SRSF6 KHDRBS1 DDX42 OBI1 U2AF2 QKI GNL3 ADAR YTHDF3 UPF1 RBM27 NXF1 HNRNPUL1 APOBEC3F DKC1 SF3B4 HNRNPL SOX2 UNK TENT4B YTHDF2 RNPS1 TIAL1 ACIN1 EIF4G2 TOP3B LIN28B RBM39 CTCF RTCB DDX3X DHX9 SRSF7 HNRNPF ALKBH5 CNBP RBM20 EWSR1 RC3H1 SCAF8 CPSF4 CPSF1 HNRNPK YTHDF1 ZC3H7B RBM7 SNRPA CSTF2T NCBP3 SLTM POLR2A
